Paper: PMC6250924
Source: Rummagene, which extracts columns of genes from supplementary tables. Genes are given as human symbols even where the study used another organism, and not in the table's order.

Column: WJG-24-4846.nxml--Gene
Caption: cancer, the risk rises exponentially with the number of first degree relatives affected and BRCA**2**  Range of increased relative risk of pancreatic cancer associated with specific syndromes as summarised by Chen et al[30] and Del Chiaro et al[31]Chen et al[30]BRCA2BRCA1STK11PRSS1CDKN2AMMR
Genes (6): CDKN2A, PRSS1, STK11, MRC1, BRCA2, BRCA1
